Paper: PMC13726040 (part 3 of 3)
Source: Rummagene, which extracts columns of genes from supplementary tables. Genes are given as human symbols even where the study used another organism, and not in the table's order.

Column: 13059_2026_4224_MOESM5_ESM.xlsx-Enriched_GO_terms-Unnamed_10
Genes (12): ARL4A, UNC13B, RGS2, PPP1R12A, RNF149, GSK3B, NOLC1, EIF2AK3, ERLIN1, SDC4, RAP2C, ZNF622

Column: 13059_2026_4224_MOESM5_ESM.xlsx-Enriched_GO_terms-Unnamed_11
Genes (10): UBE3A, IER3, HERPUD1, JARID2, EIF2AK3, ZFAND6, QTMAN, ZNF622, SEC61B, RTCA

Column: 13059_2026_4224_MOESM5_ESM.xlsx-Enriched_GO_terms-Unnamed_12
Genes (7): STYXL1, SNAI1, RB1CC1, IER3, MCRIP2, HS2ST1, TRIB3

Column: 13059_2026_4224_MOESM5_ESM.xlsx-Enriched_GO_terms-Unnamed_13
Genes (6): STYXL1, SIAH2, RB1CC1, ATF4, METRNL, LPCAT1

Column: 13059_2026_4224_MOESM5_ESM.xlsx-Enriched_GO_terms-Unnamed_14
Genes (6): AP3S1, ITPR1, CALR, RTCA, UBE3A, CTH

Column: 13059_2026_4224_MOESM5_ESM.xlsx-Enriched_GO_terms-Unnamed_15
Genes (5): HERPUD1, BCL7B, RNF149, EIF2AK3, AP3S1

Column: 13059_2026_4224_MOESM7_ESM.xlsx-Mitotic_cell_cycle_process-Unnamed_2
Genes (727): VPS4A, PLK5, DUSP1, BMP4, ARID1A, BID, ECT2, BABAM1, PCID2, GINS3, NCAPH2, GPR132, LPIN1, CHMP4C, MUC1, BCL2, DPF1, ANAPC2, TOPBP1, ZWILCH, EIF4G1, CDC20, CDC25B, RANGRF, ADAM17, ACTL6A, CEP126, PPP6C, TFAP4, RPS27L, KNTC1, RAD51, ZWINT, PLK1, CUL1, NDEL1, STIL, FBXO43, ZNF207, RTEL1, SMC2, SPAG5, CDK2, AKAP8, GJC2, KIF14, KCNA5, CALM3, RDX, CTDSP2, RTF2, ARF6, MRE11, ZFP36L1, CDK5RAP3, EME2, ABRAXAS1, AKT1, TTN, HSPA1A, HASPIN, TOM1L1, RCC2, NDE1, PIDD1, KATNB1, INTS3, NDC80, SMARCC1, EXOC1, EDN1, TACC3, EGF, CTDP1, TFDP1, PLCB1, KCNH5, VRK1, SBDS, TTK, FBXL15, PPP1R10, FSD1, PLK3, CEP85, CKAP5, ANAPC15, SNX18, STK33, EML1, ARPP19, HOXA13, CRADD, CDK2AP2, PLRG1, CCNA1, PIBF1, KLHDC8B, PHF10, ACVR1B, IK, ZW10, IQGAP2, CPAP, POLA1, HSPA8, PINX1, KLHL22, MRNIP, ZC3H12D, AURKAIP1, RAD17, TCF3, PAX6, CHEK2, CKS1B, CDC25C, NCAPH, SEH1L, CDC23, TRIM71, FHL1, CENPA, XPC, PHF8, BRCA1, DCTN1, PARP3, BCL6, ANAPC5, CHMP2A, CDC16, RIPOR2, KNSTRN, SMARCD2, ANLN, MDC1, LSM11, UIMC1, EGFR, SUN2, EXOC8, SMARCA4, CEP55, DBF4B, PSME3, MITD1, CUL4B, CDK1, SKA2, NABP1, CDKN1B, DDB1, MTMR3, MKI67, SETMAR, KMT2E, CDKN2C, RFPL1, ZNF365, SON, ATM, ABCB1, CCNG2, CDCA2, TGFB1, ANAPC1, STOX1, RBL2, HSPA2, RRM1, DLG1, HSPA1B, TIPIN, CTDNEP1, SMC4, CDC34, CCNO, CLASP1, RAD51B, GINS1, STAG2, GIGYF2, EPGN, CACUL1, ENSA, CUL3, AMBRA1, INSC, CDK10, RINT1, ETAA1, PTPN6, XRCC3, POLE, PKD2, MCPH1, MCM6, PDXP, USP22, PDCD6IP, PHIP, ANK3, NFIA, CENPH, PRMT5, PHB2, USP29, EML3, TBCE, MISP, BAZ1B, PPP2CA, PPP1R9B, SAPCD2, VCP, CACNB4, ANKRD17, BLM, BARD1, PIM2, CCNE2, KIF4A, ECD, EXOC3, NCAPG, EFHC1, MIIP, REEP4, KIF15, RIOK2, KMT5A, SPDYA, ANKLE2, BBS4, RAD21, USP44, TUBG1, ZNF324, CYP1A1, RHOA, CCDC61, NPM2, HDAC3, CCNJL, NME6, NEK6, TTC19, RHOB, SDE2, UBE2S, RRS1, KIFC2, UBE2C, CDC7, MUS81, SPAST, KIF23, CDK4, CCNH, CDC6, CDK6, SMARCA5, CCNI, CDK5RAP2, MNAT1, MYH10, DRG1, BUB3, SMARCC2, RRM2, AURKB, TMEM14B, NBN, PSME2, BIRC5, CUL5, FBXO5, RAD51C, CUL7, SPTBN1, RHOC, NUDC, CCNE1, SMC5, CDKN2D, PPP2R5C, UHRF1, RECQL5, WAC, TGFA, ID2, UNC119, LSM10, BRCA2, ATAD5, TREX1, KIFC1, ENKD1, MTMR4, KIF2A, CAV2, REEP3, SKA1, RAD9B, SKP2, EZH2, EIF4E, FANCD2, RASA1, CKAP2, CALM1, CUL2, NABP2, SIRT2, SIRT1, DYNC1H1, SPC24, CDCA8, CCNF, ZMPSTE24, TACC1, CCNB3, MIS12, NAE1, ACTB, USP26, AKAP8L, JADE1, DCTN2, BUB1B, GFI1B, CNTROB, PLK2, APPL1, PDGFRB, IL1A, RPL24, STAMBP, KIF3B, STAG1, STMN1, SASS6, NOP53, KNL1, ANAPC7, GTSE1, SMARCB1, NEK11, ARL3, SMPD3, HUS1, CHEK1, TRIM39, MAD2L1, DCUN1D3, ZNF830, TERT, L3MBTL1, RANBP1, CCSAP, NUSAP1, CCL2, CDC14B, PDGFB, NAA50, PRC1, ZFYVE19, LSM14A, BRD7, TK1, RAN, AURKA, E2F1, POLDIP2, DONSON, NSL1, CHMP3, CDT1, APC, MYBL2, CCNB1, ROCK1, IGF2, FOXO4, MAP4, ACVR1, ZNF655, RBL1, ANAPC4, PCNA, EXOC7, CFL1, IER3, CDC14A, IL1B, EXOC6, ANKRD53, EXOC2, NEK2, SPHK1, DLGAP5, ANAPC11, CENPE, LRP5, TUBG2, INSR, ERCC3, TNKS, DNM2, ORC1, SMC1A, PKHD1, SPRY1, HNRNPU, KIF20A, CDC27, CTDSP1, CCNB2, DTL, BOD1, DCDC1, EXOC5, PCNT, WRAP73, CCND1, KLHL18, CLTC, HINFP, DPF2, CEP192, CENPF, DGKZ, CENPC, FBXL7, GJA1, CRLF3, BCAT1, SMARCA2, MELK, CHMP5, CCDC8, SH2B1, RRM2B, KPNB1, MCM4, GNAI1, USH1C, CCND3, BORA, BROX, WNK1, INTS13, IGF1, CDK7, CHMP7, RAD50, EME1, FGF8, KIF2C, RAE1, CHFR, PRKDC, DPF3, AAAS, UBXN2B, RAB11A, DDX3X, PPP2R2D, CPSF3, RPS6KB1, TPX2, FOXN3, RAB35, TOM1L2, CENPK, ADAMTS1, APP, PKD1, MYO16, EXOC6B, CCNI2, AVEN, BRSK2, NUMA1, TP53, PPP1CC, KIF18A, TRIM36, MAD2L2, TAF2, ZFP36L2, CDKN3, EDN3, PSME1, SPC25, INO80, AURKC, DBF4, WDR62, LCMT1, CDK14, RPTOR, ARF1, EPS8, EXOC4, LATS1, NIPBL, CDKN2B, E2F7, PBRM1, DAPK3, BRCC3, FBXW11, MBTPS1, TAOK1, BTN2A2, ATR, CCNJ, KLF11, ARHGEF10, PSMG2, PPP2R1A, USP47, MBLAC1, INHBA, SIN3A, PTPA, PPM1D, KAT5, TAOK3, CKS2, EML4, INIP, ITGB1, CASP2, EREG, CDKN1A, CCNY, MYC, KANK2, SMARCD3, BCL7C, TEX14, MAD1L1, BABAM2, UBE2I, SPRY2, BRSK1, CDC42, DMRT1, TMOD3, BCCIP, PRKCB, SPDL1, ATF2, RACGAP1, FAM107A, GPNMB, MASTL, ID4, GPSM2, NUF2, DDR2, MBTPS2, NCAPD3, KIF20B, ABRAXAS2, NUP62, TICRR, WAPL, PRMT2, FZR1, CDCA5, CDK3, RHOU, CHMP1B, DCTN6, SPICE1, GOLGA2, SKA3, SNX9, TACC2, KIF22, FBXO7, WEE1, PPME1, LIG1, PRKCA, PBX1, TPR, RTKN, KDM8, KIF25, CHAMP1, LZTS2, FBXW5, LATS2, BANF1, CHMP2B, PIN1, RPL26, SMARCD1, KIF11, DNA2, KAT2B, CUL9, HUS1B, SMC3, CALM2, GSPT1, SMARCE1, GEN1, E2F3, ERCC2, SYF2, JTB, RMDN1, TPD52L1, USP37, MEPCE, NCAPG2, ILK, IQGAP3, PPP3CA, WNT10B, CEP97, KHDRBS1, CLSPN, FLNA, BCL7A, NCAPD2, MCM3, RFWD3, CDKN2A, RAB11FIP3, NFIB, TAF10, PRICKLE1, TRIAP1, VPS4B, BUB1, HTT, ARID2, OBSL1, INCENP, RPA2, CHMP1A, MAP3K20, CHMP4A, BECN1, UBE2E2, CCDC57, KIF18B, PSRC1, FGFR1, MTBP, DYNLT1, MCM2, CENPI, ROCK2, ESPL1, RCC1, HECW2, ANKFN1, MAP1S, RBM38, PAFAH1B1, CTC1, PML, MAPRE1, CAMK2A, MTA3, CUL4A, SNX33, SETD2, BRD4, GPSM1, MZT1, KLF4, PTEN, PHF13, CDC45, TRIP13, CCNG1, PKMYT1, RB1, NSMCE2, MSH2, MAD2L1BP, CLASP2, DIS3L2, RAD9A, PRAP1, TAOK2, ARID1B, NES, FAM110A, ZFYVE26, APPL2, CCNA2, RNASEH2B, CTDSPL, MAP9, NSFL1C, BCL7B, FBXO31, USP16, CDC25A, TNF, USP8, CIT, CHMP4B, PIAS1, CHMP6, UBE2A, DYNC1LI1, CDC73, MDM2, IQGAP1, ANXA1, FOXM1, EIF4EBP1, RPS6, CDK8, TPRA1, RBBP8

Column: 13059_2026_4224_MOESM7_ESM.xlsx-Response_to_ER_stress-Unnamed_2
Genes (253): SELENOK, SELENOS, CREB3L1, PPP2CB, CREB3, CLU, MAP3K20, ATF3, STT3B, ERP44, ASB11, CDK5RAP3, PDIA6, BOK, PIK3R2, DERL1, USP19, UBE2G2, ERLIN1, SERINC3, MAN1B1, EDEM1, TMEM33, ATG10, MAN1A1, TMEM258, UFD1, UGGT1, PARP6, APAF1, SCAMP5, AMFR, WFS1, NOD1, MAN1A2, UBXN6, MAP3K5, TMEM129, SYVN1, RACK1, GET4, CCDC47, DERL3, TRIM13, BBS10, CTH, EIF2B5, TRAF2, FICD, EDEM2, BRSK2, APP, TMCO1, MAN1C1, PDIA3, HSPA1A, UFM1, NUPR1, PARP8, RNF103, RHBDD2, AQP11, SERP1, USP25, DAB2IP, THBS1, UBE4B, FAM8A1, ERN1, ERO1A, YOD1, UBAC2, DNAJB12, MARCKS, BBC3, PARP16, RNF5, PMAIP1, PRKN, SDF2L1, ERLEC1, ERLIN2, RPAP2, GRINA, SEL1L, SGF29, NRBF2, ATXN3, DDX3X, RHBDD1, EIF4G1, UBXN4, ATP2A1, ANKZF1, DDIT3, USP14, CHAC1, BAK1, BAG6, NPLOC4, UBQLN2, TRIB3, PTPN1, RASGRF2, MAGEA3, TMTC3, HM13, FCGR2B, UGGT2, TTC23L, TP53, UFL1, RNF7, ATF4, RASGRF1, ALOX15, USP13, STUB1, UBQLN1, PARK7, STC2, HSPA5, HERPUD1, TNFRSF10B, CALR, HYOU1, ATP2A2, BAX, CEBPB, UBE4A, TBL2, RNFT2, TMEM67, ERP29, TMBIM6, TMUB1, EDEM3, PPP1R15B, RNF175, UBXN2A, NCCRP1, FBXO44, ITPR1, TMED2, CREBZF, UBE2J1, AGR2, EIF2AK3, BCL2L11, NOD2, FBXO27, COPS5, EIF2S1, AFF4, FLOT1, ATP2A3, EIF2AK4, TMEM259, NCK2, EIF2AK2, FAF1, CASP4, SRPX, UBXN8, DNAJC3, UBE2J2, DNAJB2, PIGBOS1, HERPUD2, FBXO6, UFC1, BFAR, PDIA2, RCN3, BCAP31, ERMP1, MANF, TXNDC12, RNF185, CXCL8, TMTC4, ABL1, OS9, CAV1, JKAMP, FBXO17, RNF121, FAF2, XBP1, NFE2L2, ABCA7, ATF6B, AIFM1, PTPN2, DERL2, FOXRED2, DNAJB9, MBTPS2, SGTA, BCL2, QRICH1, CANX, UBXN1, NR1H3, PPP1R15A, ERN2, CREB3L2, SEC16A, CREB3L3, TRIM25, GORASP2, SEC61B, RNFT1, SESN2, RNF139, VCP, LPCAT3, ATF6, MBTPS1, TMX1, TMUB2, CCND1, FBXO2, TMEM117, SVIP, ECPAS, SIRT1, P4HB, ERP27, PSMC6, CFTR, LRRK2, DDRGK1, DNAJC10, NCK1, TMBIM4, OPA1, TARDBP, PML, HSP90B1, BBS1, BCL2L1, GSK3B, CREBRF, PIK3R1, AUP1, VAPB, UBA5, TOR1A, NR1H2, PDIA4, ANKS4B, JUN
